Paper: PMC3384663
Gene lists read by software from the paper's tables and supplementary files (Rummagene). Names were converted to human gene symbols, whatever the organism studied; row order is not kept.

Column: pone.0039514.s006.docx-0-Table_S1
Caption: to hEB-derived cells co-cultures with MS-5/EGFP. Reverse and forward primer sequences are shown in **Table S1**  Primer sequences and access numbers (DOCX)  Click here for additional data file
Genes (11): IGFBP2 YPEL5 BRCA2 EZH2 GNL3 CASP8 HPRT1 MYC HBP1 HDAC2 GATA2
